Paper: PMC10683615
Gene lists read by software from the paper's tables and supplementary files (Rummagene). Names were converted to human gene symbols, whatever the organism studied; row order is not kept.

Column: aging-15-205189-s003.xlsx-Supplementary_Table_5-Supplementary_Table_5_Spearman_correlation_analysis_of_the_36_ARGs
Caption: potential angiogenesis patterns of CRC. Detailed clinical information of 1109 patients are presented in **Supplementary Table 3**
Genes (32): APP, CCND2, COL3A1, COL5A2, FGFR1, FSTL1, ITGAV, JAG1, KCNJ8, LPL, LRPAP1, LUM, MSX1, NRP1, OLR1, PDGFA, PF4, PGLYRP1, POSTN, PRG2, PTK2, S100A4, SERPINA5, SLCO2A1, SPP1, STC1, THBD, TIMP1, TNFRSF21, VAV2, VCAN, VEGFA

Column: aging-15-205189-s003.xlsx-Supplementary_Table_5-Unnamed_1
Caption: potential angiogenesis patterns of CRC. Detailed clinical information of 1109 patients are presented in **Supplementary Table 3**
Genes (32): APOH, APP, COL3A1, COL5A2, CXCL6, FGFR1, FSTL1, ITGAV, JAG1, JAG2, KCNJ8, LPL, LUM, MSX1, NRP1, OLR1, PDGFA, PF4, PGLYRP1, POSTN, PRG2, PTK2, S100A4, SERPINA5, SLCO2A1, SPP1, STC1, THBD, TIMP1, TNFRSF21, VAV2, VEGFA

Column: aging-15-205189-s003.xlsx-Supplementary_Table_6-Supplementary_Table_6_Prognostic_analysis_of_620_subtype-related_genes_using_a_univariate_Cox_regression_model
Caption: potential angiogenesis patterns of CRC. Detailed clinical information of 1109 patients are presented in **Supplementary Table 3**
Genes (614): A2M, ACTA2, ACTG2, ADAM12, ADAM8, ADAMTS1, ADAMTS12, ADAMTS2, ADAMTS5, AEBP1, AHNAK2, AKAP12, AKR1B10, AKT3, ALOX5AP, AMIGO2, AMOTL1, ANGPTL1, ANGPTL2, ANGPTL4, ANO1, ANTXR1, ANXA1, ANXA5, AOC3, APLNR, APOC1, APOD, APOE, AQP9, ARHGEF17, ARL4C, ARMCX1, ARMCX2, ARSI, ASPN, ATP2B4, ATP8B2, AXL, BASP1, BCAT1, BCHE, BCL6, BEX4, BGN, BICC1, BNC2, BNIP3L, BOC, C11orf96, C14orf132, C1QTNF3, C1R, C1orf54, C3orf80, C5AR1, C5orf46, C7, C8orf88, CACNA2D1, CALB2, CALCRL, CALD1, CALHM2, CALU, CAP2, CASQ2, CAV1, CAV2, CBX6, CCDC102B, CCDC8, CCDC80, CCDC88A, CCL2, CCL20, CCL5, CD109, CD163, CD248, CD36, CD93, CDH11, CDH13, CDH2, CDH5, CDHR1, CDK14, CDKN2B, CDX1, CDX2, CERCAM, CFH, CFL2, CHST11, CHST15, CHST3, CHSY3, CILP, CLCA1, CLEC11A, CLIC4, CLIP4, CLMP, CLU, CMTM3, CNN1, CNRIP1, COL10A1, COL11A1, COL12A1, COL15A1, COL16A1, COL18A1, COL1A1, COL1A2, COL24A1, COL3A1, COL4A1, COL4A2, COL5A1, COL5A2, COL5A3, COL6A1, COL6A2, COL6A3, COL8A1, COL8A2, COLEC12, COMP, COPZ2, CORIN, COX7A1, CPQ, CPXM1, CPXM2, CRABP2, CRIP2, CRISPLD1, CRISPLD2, CRYAB, CSGALNACT1, CSGALNACT2, CSRP2, CTHRC1, CTSB, CTSL, CXCL10, CXCL11, CXCL12, CXCL13, CXCL9, CYBRD1, CYP1B1, CYS1, CYTL1, CYYR1, DACT1, DAPK1, DBN1, DCN, DDC, DDR2, DEGS1, DENND5A, DES, DHRS11, DIO2, DKK2, DKK3, DLC1, DNAAF9, DNAJB4, DOCK4, DOK5, DPT, DPYD, DPYSL2, DPYSL3, DUOX2, DUSP4, DUSP5, DZIP1, EBF1, ECM1, ECM2, ECSCR, EDNRA, EFEMP1, EFEMP2, EFS, EGR2, EGR3, EHD2, ELK3, EMCN, EMILIN1, EML1, EMP1, EMP3, ENO2, ENPP2, EPYC, ESAM, ETS1, EVC, EVL, F13A1, FABP1, FABP4, FAM20A, FAP, FBLN1, FBLN2, FBLN5, FBN1, FBXL7, FBXO32, FCGBP, FCGR2B, FERMT2, FEZ1, FGF7, FGFR1, FHL1, FIBIN, FKBP10, FKBP7, FLNA, FLNC, FN1, FNDC1, FRMD6, FSCN1, FST, FSTL1, FSTL3, FXYD6, FYN, FZD1, G0S2, GADD45B, GALNT15, GAS1, GAS7, GBP1, GBP4, GBP5, GEM, GFPT2, GGT5, GJA1, GLI3, GLIS2, GLIS3, GLT8D2, GNB4, GNG11, GPA33, GPC6, GPNMB, GPR137B, GPR15LG, GPX3, GPX7, GPX8, GRP, GULP1, GXYLT2, GYPC, HEG1, HEPACAM2, HIF1A, HLX, HMCN1, HOMER3, HOPX, HOXB2, HOXC6, HS3ST3A1, HSD11B2, HSD17B6, HSPB2, HSPB7, HSPB8, HSPG2, HTR2B, HTRA1, HTRA3, IFFO1, IGFBP3, IGFBP4, IGFBP5, IGFBP6, IGFBP7, IGFL2, IL1R1, INHBA, INMT, ISLR, ISM1, ITGA1, ITGA11, ITGA5, ITGAM, ITGAV, ITGBL1, ITLN1, ITPR1, JAM2, JAM3, JAZF1, KANK4, KCNE4, KCNJ8, KCNMB1, KDR, KIF26B, KLHL5, KLK10, KRT6A, LAMA2, LAMA4, LAMB1, LAMB2, LAMC1, LAMP5, LATS2, LAYN, LBH, LCN2, LDB2, LDOC1, LGALS1, LIX1L, LMCD1, LMOD1, LOX, LOXL1, LOXL2, LRCH2, LRRC15, LRRC32, LTBP1, LTBP2, LUM, LY86, LYVE1, MAB21L2, MAFB, MAGEH1, MAP1B, MARCO, MATN3, MCAM, MCC, MCEMP1, MDFIC, MEDAG, MEF2C, MEGF6, MEIS1, MEIS2, MEOX2, MFAP2, MFAP5, MFGE8, MGP, MITF, MLLT11, MMP1, MMP11, MMP12, MMP14, MMP19, MMP3, MMRN2, MN1, MPDZ, MRAS, MRC1, MRC2, MRGPRF, MS4A4A, MS4A7, MSN, MSR1, MSRB3, MXRA5, MXRA7, MXRA8, MYADM, MYCT1, MYH10, MYH11, MYL9, MYLK, MYO5A, MYOF, NAP1L3, NAT2, NDN, NEXN, NID2, NKX3-2, NOTCH3, NOX4, NPR3, NR3C1, NRP1, NRP2, NUAK1, NXN, OGN, OLFML1, OLFML2B, OLFML3, OLR1, OMD, OSCAR, OSMR, P2RY13, P4HA3, PALLD, PAM, PBX3, PCDH17, PCDH7, PCOLCE, PCSK5, PDE1A, PDGFC, PDGFRB, PDGFRL, PDLIM3, PDLIM4, PDLIM7, PDZRN4, PECAM1, PFKFB3, PHGR1, PHLDB2, PI15, PIGR, PKD2, PLA1A, PLAT, PLAU, PLK2, PLN, PLOD2, PLXDC2, PLXND1, PMP22, PNMA1, PODXL, POPDC2, POSTN, PPP1R18, PPP1R3C, PRELP, PRICKLE1, PRICKLE2, PRKD1, PRNP, PRR15, PRRX1, PTGIS, PTHLH, PTPN14, PTPRM, PXDN, QKI, RAB23, RAB31, RAI14, RAMP1, RASL12, RASSF8, RBMS1, RBPMS2, RCN3, RDX, REG3A, RERG, RETNLB, RGS16, RGS2, RGS4, RHOJ, RHOQ, RNF144A, RNF186, ROR2, RRAGD, RTN1, S100A4, S1PR3, SCG2, SDC2, SELENBP1, SERPINE1, SERPINF1, SERPING1, SERPINH1, SETBP1, SFRP2, SFRP4, SGCD, SGCE, SGIP1, SGK1, SH3BP5, SHISA2, SIGLEC1, SLC11A1, SLC24A3, SLC2A3, SLC43A3, SLC51B, SLIT2, SMARCA1, SNAI2, SPARC, SPARCL1, SPHK1, SPINK1, SPINK4, SPOCK1, SPON1, SPP1, SRGAP2C, SRPX, SSPN, STC1, STEAP4, STOM, STON1, SUGCT, SULF1, SULF2, SYNC, SYNDIG1, SYNM, SYNPO2, SYT11, TAGLN, TCEAL2, TCEAL3, TCEAL7, TCF4, TENM4, TGFB1, TGFB1I1, TGFB3, TGFBR1, THBD, THBS1, THBS2, THBS4, THY1, TIE1, TIMP1, TIMP2, TIMP3, TM6SF1, TMEM200B, TMEM255A, TMEM45A, TMEM47, TNFAIP6, TNFSF4, TNS1, TPBG, TPM2, TPST1, TREM1, TREM2, TRIB2, TRPC1, TRPS1, TSHZ2, TSHZ3, TSPAN2, TSPAN4, TSPYL5, TUBA1A, TUBB6, TUSC3, TWIST1, TWSG1, UBE2E2, UBE2QL1, UCHL1, UNC5B, VASN, VCAN, VEGFC, VGLL3, VIM, VIP, VSIG4, VWF, WASF1, WWTR1, ZBED2, ZCCHC24, ZEB2, ZFPM2, ZNF281, ZNF331, ZNF469, ZNF521, ZNF532
